Paper: PMC4022041
Source: Rummagene, which extracts columns of genes from supplementary tables. Genes are given as human symbols even where the study used another organism, and not in the table's order.

Column: v1.xml-TABLE_I-15_days
Genes (38): CLEC14A, NRCAM, CXCL12, SOX18, HHIP, PECAM1, ELN, PRXL2A, VWF, MGP, ANGPTL4, HSPB7, MMRN1, MXRA5, CXCL8, KRT14, IL6, CEMIP, RGCC, FNDC1, KRT16, HAPLN1, SFRP4, MAOA, PENK, ALPL, PTGIS, GIMAP4, FST, THBS2, CD93, KRT19, COMP, FKBP5, CDH5, IL33R, TNFRSF11B, FLG

Column: v1.xml-TABLE_I-Unnamed_5
Genes (33): PECAM1, SLC14A1, EFNA1, CDH5, PODXL, MPZL2, SOX18, KCNK2, ADGRF5, PRUNE2, ESAM, MMRN1, CEMIP, CLEC14A, TNC, COL18A1, ESM1, MFAP5, GPNMB, CXCL12, VMO1, CD93, FLG, HEYL, HAPLN1, COL5A3, CD34, VWF, GIMAP4, HES4, DIPK1B, CRIP1, SAA1
